Gene lists read by software from the paper's tables and supplementary files (Rummagene). Names were converted to human gene symbols, whatever the organism studied; row order is not kept.

Genes (255): AGER, ALOX12, ALOX15, ALOX5, AREG, ARG1, ATF2, BCL2L1, BCL6, BIRC2, BORCS8-MEF2B, C1QA, C1QB, C1R, C1S, C2, C3, C3AR1, C4A, C5, C6, C7, C8A, C8B, C9, CCL11, CCL13, CCL16, CCL17, CCL19, CCL2, CCL20, CCL21, CCL22, CCL23, CCL24, CCL3, CCL4, CCL5, CCL7, CCL8, CCR1, CCR2, CCR3, CCR4, CCR7, CD163, CD4, CD40, CD40LG, CD55, CD86, CDC42, CEBPB, CFB, CFD, CFL1, CLTC, CREB1, CRP, CSF1, CSF2, CSF3, CXCL1, CXCL10, CXCL2, CXCL3, CXCL5, CXCL6, CXCL8, CXCL9, CXCR1, CXCR2, CXCR4, CYSLTR1, CYSLTR2, DAXX, DDIT3, DEFA1, ELK1, FASLG, FLT1, FOS, FXYD2, GAPDH, GNAQ, GNAS, GNB1, GNGT1, GRB2, GUSB, HDAC4, HIF1A, HLA-DRA, HLA-DRB1, HMGB1, HMGB2, HMGN1, HPRT1, HRAS, HSH2D, HSPB1, HSPB2, IFI44, IFIT1, IFIT2, IFIT3, IFNA1, IFNB1, IFNG, IL10, IL10RB, IL11, IL12A, IL12B, IL13, IL15, IL17A, IL18, IL18RAP, IL1A, IL1B, IL1R1, IL1RAP, IL1RN, IL2, IL21, IL22, IL22RA2, IL23A, IL23R, IL3, IL4, IL5, IL6, IL6R, IL7, IL9, IRF1, IRF3, IRF5, IRF7, ITGB2, JUN, KEAP1, KNG1, LIMK1, LTA, LTB, LTB4R, LTB4R2, LY96, MAFF, MAFG, MAFK, MAP2K1, MAP2K4, MAP2K6, MAP3K1, MAP3K5, MAP3K7, MAP3K9, MAPK1, MAPK14, MAPK3, MAPK8, MAPKAPK2, MAPKAPK5, MASP1, MASP2, MAX, MBL2, MEF2A, MEF2C, MEF2D, MKNK1, MMP3, MMP9, MRC1, MX1, MX2, MYC, MYD88, MYL2, NFATC3, NFE2L2, NFKB1, NLRP3, NOD1, NOD2, NOS2, NOX1, NR3C1, OAS2, OASL, OXER1, PDGFA, PGK1, PIK3C2G, PLA2G4A, PLCB1, PPP1R12B, PRKCA, PRKCB, PTGDR2, PTGER1, PTGER2, PTGER3, PTGER4, PTGFR, PTGIR, PTGS1, PTGS2, PTK2, RAC1, RAF1, RAPGEF2, RELA, RELB, RHOA, RIPK1, RIPK2, ROCK2, RPS6KA5, SHC1, SMAD7, STAT1, STAT2, STAT3, TBXA2R, TCF4, TGFB1, TGFB2, TGFB3, TGFBR1, TLR1, TLR2, TLR3, TLR4, TLR5, TLR6, TLR7, TLR8, TLR9, TNF, TNFAIP3, TNFSF14, TOLLIP, TRADD, TRAF2, TREM2, TSLP, TUBB, TWIST2, TYROBP
Column: 13024_2018_293_MOESM3_ESM.xlsx-CDR-Unnamed_1
Caption: by the company. Normalized data counts generated from Nanostring experiment provided in Additional file **3**  Figure S9. Nanostring dataset for RNA analysis of CDR rated patients and age-matched controls. (XLSX 65 kb)

Paper: PMC6233576
